Paper: PMC10337719
Source: Rummagene, which extracts columns of genes from supplementary tables. Genes are given as human symbols even where the study used another organism, and not in the table's order.

Column: SC-014-D3SC01936E-s001.pdf-0-S14
Genes (6): RPS17, RPS20, RPS16, RPS15, RPS18, RPS27
